Paper: PMC7191849
Source: Rummagene, which extracts columns of genes from supplementary tables. Genes are given as human symbols even where the study used another organism, and not in the table's order.

Column: mmc1.docx-0-Unnamed_0
Genes (5): NDUFA9, NDUFS3, NDUFV2, NDUFS4, NDUFS5
